Source: Rummagene, which extracts columns of genes from supplementary tables. Genes are given as human symbols even where the study used another organism, and not in the table's order.

Genes (96): BOLA2B, ARHGEF28, DMD, EDN2, NELL2, TACSTD2, WNT5B, RAC2, COL15A1, TMEM158, ANXA8, P3H3, NPNT, ANKFN1, BMP2, PGAP4, ANXA8L1, ELMO3, SGK1, YLPM1, HOXA9, NRCAM, TFPI2, FN1, IFITM3, TRIM38, ALPG, OLR1, MCAM, MUC5B, CELF2, TESC, NFIB, MX2, HOXB6, MPZL2, DPYSL5, ASS1, PCBP3, RNF212, CDH1, FBLN1, FOXP2, MYO1D, CXCL17, FOXRED2, CD44, L3MBTL4, SERPINE1, BCHE, CAV1, MRC2, SEMA3E, DUSP5, SDC2, MSC, TGFBI, IGFBP4, MBOAT2, CRISPLD1, CD38, DTNA, F13A1, KIT, CDH17, SH3GL2, IGFN1, IL31RA, MROH6, NOTCH3, WNT5A, C1QL1, ROBO1, SAMD12, FAM78B, GLUD2, LOXL2, SLC34A2, EMB, CPVL, CTSS, RAB25, YBX2, COL14A1, SRGN, FZD4, CP, ZNF677, ARTN, CPS1, SLC7A5, IER5, MAFB, SON, CSPG4, ZBED3
Column: 41598_2024_82546_MOESM2_ESM.xlsx-DEG_table-Differentially_Expressed_Genes_DEGs_of_CF_versus_PAR_Tumours; 41598_2024_82546_MOESM2_ESM.xlsx-DEG_table-Unnamed_12

Paper: PMC11682066
